Paper: PMC11662426
Gene lists read by software from the paper's tables and supplementary files (Rummagene). Names were converted to human gene symbols, whatever the organism studied; row order is not kept.

Column: 13287_2024_4102_MOESM4_ESM.docx-1-Gene
Genes (14): HMGCR OLIG2 PROM1 SREBF1 SQLE FDPS HMGCS1 SREBF2 FDFT1 MVD MVK GFAP ACAT2 SOX2

Column: 13287_2024_4102_MOESM4_ESM.docx-2-Protein_Name
Genes (8): RAB8B FDFT1 MMAB FREM2 ADGRG1 BDH1 ACSL3 LIMA1
